Paper: PMC3921174
Source: Rummagene, which extracts columns of genes from supplementary tables. Genes are given as human symbols even where the study used another organism, and not in the table's order.

Column: cin-13-2014-013.nxml--NAME
Caption: ANKRD30APOTEDCCDC36LRCH4PARD6G
Genes (6): TNFRSF25, UTS2, MMEL1, TNFRSF9, RBP7, ISG15

Column: cin-13-2014-013.nxml--GENE1
Caption: ANKRD30APOTEDCCDC36LRCH4PARD6G
Genes (5): FERRY3, WDPCP, ANKRD30A, PARD6G, ROCK1

Column: cin-13-2014-013.nxml--GENE2
Caption: ANKRD30APOTEDCCDC36LRCH4PARD6G
Genes (5): POTED, LRCH4, ANKRD30A, IHO1, PARD6G
